Gene lists read by software from the paper's tables and supplementary files (Rummagene). Names were converted to human gene symbols, whatever the organism studied; row order is not kept.

Genes (18): POLR1F, KCTD18, NKAPD1, SENP1, ITFG1, HSPA14, SURF1, HMG20A, MOB1B, SREK1, RAB14, GLRX, ARF6, ANKRD12, TRIM41, METTL6, WSB1, BROX
Column: gkp542_nar-00991-met-g-2009-File003.xls-Suppl_Table_3-Unnamed_1
Caption: [Supplementary Data]

Genes (15): BAD, BCL2L1, BCL2L2, HRK, BBC3, BIK, BCL2, BCL2L13, BCL2L11, BCL2A1, BAK1, BOK, BAX, MCL1, BID
Column: gkp542.nxml--Gene
Caption: also observed for the BCL-2 family which contains both pro- and anti-apoptotic proteins (38) (**Table 1**)  RNA half-lives for genes in the BCL-2 family containing both anti- and pro-apoptotic genesAnti-apoptoticBCL2BCL2L1BCL2L2BCL2A1MCL1Pro-apoptoticBAXBAK1BOKBIDBCL2L11BADHRKBBC3BIKUncategorizedBCL2L13

Paper: PMC2761256
